Paper: PMC12851934
Gene lists read by software from the paper's tables and supplementary files (Rummagene). Names were converted to human gene symbols, whatever the organism studied; row order is not kept.

Column: 41586_2025_9815_MOESM1_ESM.pdf-12-Unnamed_1; 41586_2025_9815_MOESM1_ESM.pdf-13-Unnamed_0
Genes (5): RIPK1, GAPDH, IKBKG, RNF31, TRADD
